Source: Rummagene, which extracts columns of genes from supplementary tables. Genes are given as human symbols even where the study used another organism, and not in the table's order.

Genes (5): C3, SLC25A5, C4A, C2, CD4
Column: 13048_2024_Article_1463.nxml-Table_1-patient

Genes (921): KCNJ16, JPT1, PLCXD2, HRH1, TRIM28, SLC39A8, CCDC170, ASZ1, TEK, CCDC80, NIBAN2, GFRA3, NFE2L3, TMEM14C, CREG1, STAMBPL1, SERPING1, CALM2, PTX3, BMI1, ABCA4, TTLL2, TESC, ZNF142, MOS, ZNF630, TIMM9, PWWP3B, FHIP1B, FAM111B, EFCAB13, VWA3B, FHL1, SCG5, MB, EXO5, SBF1, FMO4, EMX1, GPX4, CCDC81, VEGFC, ART5, UQCC5, AKT1S1, PPARG, ETV1, EAF1, PSAT1, ENY2, HIKESHI, LOX, TRIM75, SUB1, GPRC5A, POLH, ZNF687, AXL, CCDC152, DDAH1, POLG2, DNAJC14, NEDD4, FLRT2, CD63, PGM2, NTNG2, KBTBD4, TMSB10, ABTB3, CHL1, ZFAND6, TMEM248, SHLD1, C1orf74, RSPH14, CTCFL, UBR4, PTHLH, PLBD2, PLCB4, PTGER2, HERPUD2, PNMA5, CCDC74A, HSD3B1, RASSF2, CARD16, AMBRA1, OXT, TUSC2, PGS1, MMP26, MYL6, USP51, OGFRL1, GRAMD1B, TRIM4, DPCD, C2orf76, NME4, CDCP1, PGBD1, SH2D4B, GPHRB, DSC2, VRK1, NECAP2, COQ2, SERPINA10, GLS, ULBP1, FKBP6, PTPN18, MOSMO, PLEK, ZSCAN20, DCAF16, PAPLN, MYBBP1A, VCX, F3, R3HCC1L, CHERP, PLN, TIMM8A, CDK18, TRRAP, PRDM16, UBE2G2, COL4A3, IL33, NUP85, KIF21A, SLIRP, OR2T4, CD276, THOC6, SEPTIN9, KCTD1, C4BPB, PTPRJ, ACTA2, RAB36, PAPPA, COMMD5, HPGD, SLC35F1, PCDHGA10, PRPF19, TM2D3, DSEL, NDUFAF2, PRPS1, CENPO, TVP23B, TMEM215, KIAA0513, TLR4, ETV7, IGSF9, KLC4, SUMO4, MRNIP, BBS10, HSPB3, HNRNPAB, PGAP4, PLPP1, DCAF4, LHFPL6, CXCL6, SLC6A4, NPNT, ADCK5, HLA-DRB1, SPAG7, THBS3, DSP, AP5Z1, ID3, DUSP6, SEMA7A, MT-ND4L, PDGFRA, HUS1B, PRPSAP2, SPRY4, ZXDB, SOX1, ARSA, RBM20, TIAM2, CRCP, CD24, SCAP, GNAT3, DPYS, DCXR, NCR3LG1, EIF5A2, U2AF2, FDXACB1, NONO, EIF1AD, FAR2, PSG3, ANP32E, ATF6B, PFKFB3, AURKB, FCHO1, DDX19A, AHNAK, GCNA, DTNA, FSD2, IL32, OR4F21, CRYAB, MPLKIP, C11orf24, PLCH2, SRGN, PTPRE, ALB, CRACD, ATP10D, TVP23A, PRPF31, S1PR3, ANXA5, GRPR, PLEKHA6, PSG5, TERF2, PRRC2B, AGA, RPS15A, SPATA22, ANKRD22, TWIST1, RHEB, TSTD2, MACIR, NID2, ATP5MG, GMFB, N4BP2L1, NISCH, ARHGEF11, POU6F1, MAP2K6, FAM91A1, KLHL6, RAB33A, CERS2, NOS1AP, SNAP91, MCUB, LIPM, RAB7B, SLC1A4, DUSP5, UBQLN1, CFDP1, CAMK2D, KPNA4, RTEL1, PLAGL1, MT-ND5, TMCC3, GNRH1, MGP, RIDA, EMP1, SEC14L6, WNT9A, CCDC178, PTPA, AARS1, COL8A1, SDS, TUB, RPL11, NEIL2, RNF122, STC1, KLHL11, PTGIS, MYO15B, DNAJC19, UBXN10, ARLN, GOLGA6L10, B4GALT1, HEG1, IRAK1, MAMLD1, PCDH19, PDK3, KIF19, PDP2, DACH1, ZNF230, SNRPE, SARM1, GET1, ZNF701, NIPSNAP2, PCSK1, ZNF441, CYP1B1, SLC22A9, PRDX6, MUC3A, ARHGAP35, INCENP, HNRNPDL, AADAC, B3GALT5, GAK, SRM, WDR47, ATXN2L, DCLRE1B, NRF1, CFAP61, GPR137B, LSM3, COL14A1, PRR36, SCN9A, COL4A4, LTBP1, CYRIB, PIGF, IZUMO3, BOC, DEF8, DAB2, TNNC2, KCNT2, ANKRD1, ZDHHC2, ANXA10, COMMD10, EBPL, POMP, TYW1B, TMEM131, IPMK, KRTAP7-1, TMEM231, RND1, CXCL8, ENTPD3, FXR2, ZNF622, KIF26B, SSU72L3, ZSWIM6, HAUS4, FBXL16, OR2AJ1, MFF, KRCC1, SDHD, CFAP298-TCP10L, NHS, CBLIF, SLFN5, SMG6, TOR1B, STXBP5L, IDS, CSMD3, CD44, CEP72, TDRD10, PRXL2C, ANO6, STAP2, RFLNB, TUBAL3, HAPLN1, SUMO3, WIPF3, QTRT1, GREM1, NEDD4L, PHGDH, CMTR1, RGS4, ZDHHC8, CNPY4, TM4SF1, ATP5MC2, PLCXD3, ADAMDEC1, ALDH1L2, AMOTL2, ZNF440, BEND6, SLC10A3, NOP9, BICRA, LRP1, DNAJB5, ADRM1, BIRC3, ZNF334, RETSAT, ZNF395, ARPC1A, KSR1, PFDN2, ANKRD55, CYB561D1, OTUD6B, CPT1C, TFAP2D, THBS2, AMIGO2, ZAR1L, RAI2, MT-CYB, USF1, SH3BP2, ASAP3, HINT3, NUPR1, MAFF, POMK, UBC, PPP4C, KCNK1, ARSD, CEACAM8, KIRREL1, TLE7, SRP19, MKX, TPM2, RASGEF1B, TLR5, ZC3HAV1, ABRACL, FBXO32, ERN1, NDUFAB1, PHF23, MSH6, KPNA2, CCN3, LAMA1, CBLN4, CTHRC1, CCDC120, HID1, TSEN15, ZNF174, AFG2B, SLC9D1, CCAR2, MYOM2, TCAF1, RBM4B, CDKN1B, SRPX2, MT-CO1, COMMD4, NSMCE3, DCPH1, DNAAF2, RFC3, POMZP3, CIART, RRAGD, LAMA5, LNP1, EFCAB8, ANXA1, PHACTR2, LRRC9, MGRN1, HNRNPA0, DDX54, PRKG1, COA5, SMIM31, TMEM126B, CCN1, SPRY2, CAV1, HCN1, NUP62, PHKA1, MARVELD2, TSPAN19, SORBS1, MMS19, VCAN, PLPP6, THBS1, OXTR, SCRIB, TNPO2, PHLDA1, POLR1G, ZDHHC15, U2AF1, PNLIPRP1, SELENOK, ZNF888, FLII, DCAF15, ABCA6, CACNA2D2, ZNF700, TSLP, SMIM17, SDF4, RAB39B, BCORL1, TBC1D14, GORASP1, IFITM3, GPX8, IFI16, MORF4L2, SLC29A3, RGP1, ZP4, MT-ND4, TNFSF4, SRPX, TMEM128, EXPH5, TMEM126A, LIMS1, RASA3, EPHX4, TNFAIP3, LAMC2, ABCB8, FGFBP3, TREM1, EEF1E1, RIN2, TIMP3, LMBR1L, NDUFC1, CHURC1, CAMK2N1, RGPD2, AKR1C1, ALPK2, GUSB, BID, RNF19B, VPS72, NR0B2, TSPAN6, E2F4, PROSER3, ATP6V0D2, TRIM25, ELAPOR1, ZNF490, USP29, TCTN2, F2RL1, COL10A1, LMCD1, KCTD12, MRPL39, ERAL1, FXYD5, SERPINA1, NOTCH2, WRNIP1, SLC38A1, GPR27, CASR, HMGB2, CAVIN1, NOL6, NDUFB3, ECT2L, MED30, PRB1, ITGA7, FBXL6, ATXN7L2, RFPL4AL1, ELL, ARHGEF10, LMNTD1, LCP1, WHRN, ATG9A, RECK, EHD1, TIPARP, EPN2, NSMCE4A, NAPA, HERC6, ZNF8, BCL2L2, MAMDC2, NGF, METTL17, COMMD1, PIEZO2, S100A10, LGALS3, RHOU, MRGPRF, ARHGEF40, FAM110C, OR52E4, IFITM2, EDF1, DEUP1, GM2A, SLC7A1, INO80E, TSPAN2, EFHB, TNFAIP2, LGALS1, SOX4, FREM1, ZNF589, ARPC3, REEP5, NRG3, GLT1D1, NDOR1, PDCD2L, BLOC1S2, EXOSC8, BCL2L12, ESR1, INO80C, COX6C, TPRKB, GPR183, FAIM, FOXRED2, TRPS1, ECM2, SHH, FN3K, TIGD1, GALNT18, KDM4B, CAPN13, NOBOX, FOSL2, PI4KB, GK3, NDUFB1, ROR1, PARP8, RGS1, ISG15, RELA, HSPB1, MYL12A, PDIA5, RNF181, TNK2, HACD1, SLC41A3, ZNF221, SPICE1, TUBA1C, UGCG, AVPR1A, PRNP, KLK1, RAP1GAP, HIVEP2, TMEM263, PMP22, CENPV, ATP5F1C, MARCKS, YARS1, SEC61G, FUNDC1, PPARGC1A, SEC24C, COL3A1, SMAD9, SPOCD1, TRPC7, SCAND1, KMT2D, MT2A, KCTD2, SNAPC4, YTHDF1, ITGB3, STON1, TAF8, PRR23A, ARID5B, CNPPD1, RGCC, PRB4, ZNF813, CLDN10, LRRN3, BMP1, PON3, CDC25B, CNOT3, GIP, PMEPA1, FAM216A, DGKH, VGLL3, EDIL3, KLHL1, EPYC, CFAP20, VCAM1, NTHL1, RND3, RFXANK, NAB2, SMIM24, B3GALT6, SLC1A7, CHEK2, OAF, SOD2, SPATA20, NPM3, SCO1, DLX1, UBASH3B, FYN, CDK19, SIAH1, LXN, IL6ST, STC2, ADAM19, PABPC5, FGF12, COL5A2, PRSS23, TNFRSF10D, CASP9, DISP3, ZNF727, PLP2, CDK6, OSCAR, MICALL2, TMEM150B, OR51B5, BHLHE41, TXN, MYH7, SALL2, LAMTOR2, MTA3, CENPH, ZNF337, OCIAD2, SLC6A8, CDH6, EIF4EBP1, CRIM1, ZC3H12C, GCNT7, SYNPO2, RSKR, ZNF738, DCBLD2, GOLGA8G, PDE4DIP, PLAUR, AKNA, DSC3, UMAD1, HMGA2, LRRIQ3, S100A11, MYL7, RELL1, BABAM2, C12orf75, SVBP, NRBF2, RPGRIP1, MT-CO2, TRIB1, GLTP, SMN1, TRMT61A, PRLHR, PYGO2, RPS6KL1, BICD1, ERVW-1, PSMG4, CDC42BPB, APOL6, CCDC158, MND1, SMKR1, ARFGAP3, DEAF1, SLC2A11, SIM1, PABPN1, GAP43, MET, DKK1, SERPINE1, CTC1, CTSC, NPFFR2, PABPN1L, GLIS3, IFIH1, LOXL4, PABIR1, DBF4B, TEKT3, CD82, PGR, RSPH1, SPTLC2, SRRM2, PIGT, F2R, SLBP, PSD4, HMGCLL1, MSRB3, NPY1R, LIMK1, SGIP1, SLC38A2, SMIM15, TAGLN, ZNF681, SDC2, C17orf67, RIC8A, TCL1A, DNAAF5, MTURN, ZDHHC23, DRC9, PHRF1, KRAS, BHMT2, TMEM175, GIT2, RGS8, BEND4, MRPL32, SMN2, UNK, RPL22L1, AGO4, GAL, INPP5E, NUDT14, MAP1B, HLA-DRB5, CCDC125, ATP8B2, XCR1, LRCH4, FAM174A, TMEM237, ADIPOR1, ADAMTS14, DCX, GNLY, C5orf24, RTL10, RPL6, DYNLT2, ANGPTL3, EFHC1, DYNC2LI1, AP2A1, ABCA10, DDR2, INPP5B, ZSCAN18, SIL1, CAPZA2, CASP2, SLC25A24, DET1, ZFP90, HIC1, DOT1L, ALG8, FGF7, RAB3A, MLLT1, PSG6, PAN2, SERPINB2, ZNF706, LSMEM1, RXRA, FASTKD5
Column: 13048_2024_1463_MOESM1_ESM.xlsx-DE_gene-GeneName

Paper: PMC11200816
